Paper: PMC9092760
Gene lists read by software from the paper's tables and supplementary files (Rummagene). Names were converted to human gene symbols, whatever the organism studied; row order is not kept.

Column: 12967_2022_Article_3403.nxml--Gene_name
Caption: \setlength{\oddsidemargin}{-69pt} \begin{document}$$2{}^{-\Delta \Delta CT}$$\end{document}2-ΔΔCT method. The primer sequences for qPCR are listed in Table **3**  Sequence of the primers used for verifying JAK-STAT pathwayGAPDHIL13RA2SPRY4PIK3R3LIFIFNAR2CCND1IL24EPORIRF9IFNGR2IFNAR1JAK1
Genes (13): CCND1, EPOR, GAPDH, IFNAR1, IFNAR2, IFNGR2, IL13RA2, IL24, IRF9, JAK1, LIF, PIK3R3, SPRY4
